Paper: PMC3245302
Source: Rummagene, which extracts columns of genes from supplementary tables. Genes are given as human symbols even where the study used another organism, and not in the table's order.

Column: pgen.1002412.s011.pdf-0-Unnamed_1
Caption: GenBank accession numbers and associated primer sequences for all genes can be found in **Table S8**  Primer sequences for cDNA qPCR assays.(PDF)  Click here for additional data file
Genes (7): EDNRB, DDX27, EDN3, DCT, GAPDH, PRELID3B, TUBB1
